Paper: PMC7597367
Gene lists read by software from the paper's tables and supplementary files (Rummagene). Names were converted to human gene symbols, whatever the organism studied; row order is not kept.

Column: v1.xml--GeneSymbol
Genes (179): ACTA1, AFMID, AKAP8, ALB, ALMS1, ANKHD1, ANKLE2, ANKRD12, AP3S1, ARG1, ARHGAP22, ARHGAP29, ARHGAP31, ARHGEF18, ATXN1, BCOR, BEND3, BORCS6, BUB1B, C2CD3, CAMSAP1, CAMSAP2, CCAR2, CCDC14, CCN1, CCNB1, CEP131, CEP152, CEP170, CEP192, CEP350, CEP85, CNBP, CNTROB, COPB2, CPSF6, CRIM1, CSTPP1, DCD, DCLRE1A, DIAPH3, DLG5, DSG1, DSP, EDC3, ERFE, FAM193A, FAU, FBN1, FBN2, FHL2, GATAD2B, GIGYF1, GIGYF2, GRN, GTSE1, H1-2, HAUS6, HLCS, HMGA1, HNF1B, HRNR, HSPA8, IGFBP7, IRF2BP1, IRF2BP2, JMJD1C, KIF14, KMT2D, KRABD3, LDLR, LRP1, LUC7L2, LZTS2, MAEA, MAP1A, MAP4, MAP7D3, MCM3AP, MECOM, MED23, MEF2D, MGA, MKI67, MT1E, MT2A, NAV1, NBR1, NCKAP5L, NCOR1, NCOR2, NFRKB, NNT, NOTCH1, NOTCH2, NPHP4, NRIP1, NUDCD1, NUP88, OFD1, PALLD, PBK, PCCB, PCM1, PHLDB2, PIBF1, PIK3C2A, PRR12, RASAL2, RAVER1, RBBP6, RBM10, RBM27, RBMX, RFX5, RNF169, RPGRIP1L, RPL18, RPL28, RPL29, RPL36AL, RPL4, RPL6, RPL7, RPRD2, RPS28, RPS8, SBSN, SCAF8, SCN9A, SCYL2, SEC16A, SEC23IP, SEC24B, SF3B3, SIPA1L1, SIPA1L3, SLAIN2, SMG7, SMTN, SNW1, SPATA2, SPEN, SPICE1, SQSTM1, STAU1, STIL, SUGT1, SVIL, SYNM, TANK, TBC1D2, TBC1D2B, TCF12, TGM3, TJP1, TNRC6A, TNRC6B, TRIM24, TRIM33, TRIM37, TRIP6, TTLL5, U2SURP, UBN1, UBR5, UTP14A, VCPIP1, XRN1, YEATS2, ZC3H11A, ZEB2, ZNF217, ZNF281, ZNF318, ZNF592, ZNF69, ZNF746, ZNF776
